Paper: PMC7920825
Gene lists read by software from the paper's tables and supplementary files (Rummagene). Names were converted to human gene symbols, whatever the organism studied; row order is not kept.

Column: main.nxml--Gene
Caption: the most along the CPAP treatment follow-up period include REV-ERBα, PER1, PER2 and CRY2 (**table 5**)  Short (four months, t4M) and long-term (two years, t24M) Continuous Positive Airway Pressure (CPAP) treatment promote differential alterations in clock genes expression in peripheral blood mononuclear cells of OSA patients (t0M)OSA patients t0MBMAL111 h16:30 h22:30 hCLOCKPER1PER2PER3CRY1CRY2CSNK1εREV-ERBαREV-ERBβDEC1
Genes (8): PER1 PER3 CLOCK BHLHE40 CRY2 CRY1 BMAL1 PER2
